Gene lists read by software from the paper's tables and supplementary files (Rummagene). Names were converted to human gene symbols, whatever the organism studied; row order is not kept.

Genes (13): FAS GATA2 TNFRSF13B MS4A1 AICDA IL2RA PIK3CD LRBA RASGRP1 STK4 CD81 CASP10 UNG
Column: Table1.docx-0-Genes

Genes (13): LYST AIRE ITCH CR2 SH2D1A PIK3R1 HAX1 MSH6 WAS FASLG TNFRSF13C CASP8 STX11
Column: Table1.docx-0-Genes_1

Genes (13): MAGT1 NFKB2 SLC7A7 CD19 TNFRSF9 CARD11 XIAP PRF1 ITK DOCK8 STXBP2 FERMT1 ICOS
Column: Table1.docx-0-Genes_2

Genes (12): MALT1 TFRC IKZF1 G6PD CARD9 CD27 STAT3 PEPD LAMTOR2 PTEN UNC13D FADD
Column: Table1.docx-0-Genes_3

Paper: PMC12313618
